Paper: PMC13609487
Gene lists read by software from the paper's tables and supplementary files (Rummagene). Names were converted to human gene symbols, whatever the organism studied; row order is not kept.

Column: v1.xml-Table_2-Gene; v1.xml-Table_3-Protein
Genes (5): AGTR1 CYP3A5 EGLN3 GK5 VCAM1
